Paper: PMC8994064
Source: Rummagene, which extracts columns of genes from supplementary tables. Genes are given as human symbols even where the study used another organism, and not in the table's order.

Column: 41598_2022_Article_10057.nxml--Peptide
Genes (5): S1PR4 S1PR3 S1PR1 S1PR2 S1PR5
